Paper: PMC13572154
Gene lists read by software from the paper's tables and supplementary files (Rummagene). Names were converted to human gene symbols, whatever the organism studied; row order is not kept.

Column: v1.xml-Table_3-Gene; Supplementaryfile2.xlsx-Molecular_Docking-Target_Protein
Genes (5): HIF1A, IL6, JUN, MMP9, TNF

Column: Supplementaryfile2.xlsx-Disease_target-Unnamed_5
Genes (96): ADORA2A, ADORA2B, AKT1, AKT3, ALK, ANGPT2, ATP4A, BCL2, C3, CD248, CD27, CD274, CD3G, CD47, CD55, CDK8, CEACAM5, CNR1, CSF2, DLL4, DPYD, EGFL7, EGFR, EPCAM, ERBB2, ERBB3, F7, FAP, FDPS, FGFR1, FLT1, FLT3, FN1, FNTB, GPA33, GSTP1, HDAC1, IDO1, IFNA2, IGF1R, IL15RA, IL1A, IL21, IL2RB, ITGA2, ITGAV, KDR, KIT, KLRK1, LGR5, LOXL2, LTF, MAGEA3, MET, MKNK1, MKNK2, MMP9, MUC1, NRAS, NTRK1, NTRK2, NTRK3, OGDH, PDCD1, PDE5A, PDGFRA, PGF, PIK3CA, PIK3CB, PIK3CD, PIK3CG, PRKCG, PROM1, PTGS1, PTGS2, RARA, RET, RNF43, ROS1, RSPO3, SCN10A, SIRT1, STAT3, TERT, TGFB2, TLR5, TLR9, TNFRSF10B, TNFSF10, TOP1, TOP2A, TP53, TYMS, VEGFA, VEGFB, XPO1

Column: Supplementaryfile2.xlsx-Intersecting_genes-Unnamed_1
Genes (196): ACACA, ACHE, ACP3, ADCY2, ADH1B, ADH1C, ADRB1, ADRB2, AHR, AKR1B1, AKR1C3, AKT1, ALOX5, APP, AR, ATP5F1B, BAX, BCL2, BCL2L1, BIRC5, CASP3, CASP7, CASP8, CASP9, CAT, CAV1, CCL2, CCNA2, CCNB1, CCND1, CD40LG, CD44, CDK1, CDK4, CDKN1A, CHEK1, CHEK2, CHRM1, CHRM3, CHRNA2, CHRNA7, CHUK, CLDN4, COL1A1, COL3A1, CRP, CTSD, CXCL10, CXCL11, CXCL2, CXCL8, CYP1A1, CYP1A2, CYP1B1, CYP3A4, DPP4, DUOX2, E2F1, E2F2, EGF, EGFR, EIF6, ELK1, ERBB2, ERBB3, ESR1, ESR2, F3, F7, FOS, GABRA3, GABRA6, GJA1, GSK3B, GSTA1, GSTA2, GSTM1, GSTM2, GSTP1, HAS2, HIF1A, HK2, HMOX1, HPSE, HSD3B1, HSD3B2, HSF1, HSPA5, HSPB1, HTR2A, HTR2C, ICAM1, IFNG, IGF2, IGF2R, IGFBP3, IKBKB, IL10, IL1A, IL1B, IL2, IL4, IL6, INSR, IRF1, JUN, KCNH2, KCNMA1, KDR, LTA4H, MAOA, MAP2, MAP3K1, MAPK1, MAPK14, MAPK8, MCL1, MDM2, MET, MMP1, MMP2, MMP3, MMP9, MPO, MYC, NCOA1, NCOA2, NFE2L2, NFKBIA, NKX3-1, NOS2, NOS3, NPEPPS, NQO1, NR1I2, NR1I3, NR3C1, NR3C2, NUF2, ODC1, OLR1, OPRM1, PARP1, PCNA, PCOLCE, PDE3A, PGR, PIK3CG, PLAT, PLAU, PON1, POR, PPARA, PPARD, PPARG, PPP3CA, PRKCA, PRKCB, PRSS1, PTEN, PTGER3, PTGES, PTGS1, PTGS2, RAF1, RASA1, RASSF1, RB1, RELA, RUNX1T1, RUNX2, RXRA, RXRB, SCN5A, SELE, SERPINE1, SIRT1, SLC2A4, SLC6A3, SLC6A4, SLPI, SOD1, SPP1, STAT1, SULT1E1, TGFB1, THBD, TNF, TOP1, TOP2A, TOPBP1, TP53, TYR, VCAM1, VEGFA, XDH

Column: Supplementaryfile2.xlsx-string_interactions_short_10-string_interactions_short_10
Genes (186): ACACA, ACHE, ACP3, ADCY2, ADH1B, ADH1C, ADRB1, ADRB2, AHR, AKR1B1, AKR1C3, AKT1, ALOX5, APP, AR, ATP5F1B, BAX, BCL2, BCL2L1, BIRC5, CASP3, CASP7, CASP8, CASP9, CAT, CAV1, CCL2, CCNA2, CCNB1, CCND1, CD40LG, CD44, CDK1, CDK4, CDKN1A, CHEK1, CHEK2, CHRM1, CHRM3, CHRNA2, CHUK, CLDN4, COL18A1, COL1A1, COL3A1, CRP, CTSD, CXCL10, CXCL11, CXCL2, CXCL8, CYP1A1, CYP1A2, CYP1B1, CYP3A4, DPP4, DUOX2, E2F1, E2F2, EGF, EGFR, EIF6, ELK1, ERBB2, ERBB3, ESR1, ESR2, F3, F7, FOS, GABRA3, GABRA6, GJA1, GSK3B, GSTA1, GSTA2, GSTM1, GSTM2, GSTP1, HAS2, HIF1A, HK2, HMOX1, HPSE, HSD3B1, HSD3B2, HSF1, HSPA5, HSPB1, HTR2A, HTR2C, ICAM1, IFNG, IGF2, IGF2R, IGFBP3, IKBKB, IL10, IL1A, IL1B, IL2, IL4, IL6, INSR, IRF1, JUN, KCNH2, KCNMA1, KDR, LTA4H, MAOA, MAP2, MAP3K1, MAPK1, MAPK14, MAPK8, MCL1, MDM2, MET, MMP1, MMP2, MMP3, MMP9, MPO, MYC, NCOA1, NCOA2, NFE2L2, NFKBIA, NKX3-1, NOS2, NOS3, NQO1, NR1I2, NR1I3, NR3C1, NR3C2, NUF2, ODC1, OLR1, OPRM1, PARP1, PCNA, PDE3A, PGR, PIK3CG, PLAT, PLAU, PON1, PPARA, PPARD, PPARG, PPP3CA, PRKCA, PRKCB, PTEN, PTGER3, PTGES, PTGS1, PTGS2, RAF1, RASA1, RASSF1, RB1, RELA, RUNX1T1, RUNX2, RXRA, SELE, SERPINE1, SIRT1, SLC2A4, SLC6A3, SLC6A4, SLPI, SOD1, SPP1, STAT1, TGFB1, THBD, TNF, TOP1, TOP2A, TOPBP1, TP53, VCAM1

Column: Supplementaryfile2.xlsx-string_interactions_short_10-Unnamed_1
Genes (180): ADH1C, ADRB2, AKR1C3, AKT1, ALOX5, APP, AR, BAX, BCL2, BCL2L1, BIRC5, CASP3, CASP7, CASP8, CASP9, CAV1, CCL2, CCNA2, CCNB1, CCND1, CD40LG, CD44, CDK1, CDK4, CDKN1A, CHEK1, CHEK2, CHRM1, CHRM3, CHRNA2, CHRNA7, CHUK, COL18A1, COL1A1, COL3A1, CRP, CTSD, CXCL10, CXCL11, CXCL2, CXCL8, CYP1A1, CYP1A2, CYP1B1, CYP3A4, DPP4, DUOX2, E2F1, E2F2, EGF, EGFR, ERBB2, ERBB3, ESR1, ESR2, F3, F7, FOS, GABRA6, GJA1, GSK3B, GSTA1, GSTA2, GSTM1, GSTM2, GSTP1, HAS2, HIF1A, HK2, HMOX1, HPSE, HSD3B1, HSD3B2, HSF1, HSPA5, HSPB1, HTR2A, HTR2C, ICAM1, IFNG, IGF2, IGF2R, IGFBP3, IKBKB, IL10, IL1A, IL1B, IL2, IL4, IL6, INSR, IRF1, JUN, KCNH2, KCNMA1, KDR, LTA4H, MAOA, MAP2, MAP3K1, MAPK1, MAPK14, MAPK8, MCL1, MDM2, MET, MMP1, MMP2, MMP3, MMP9, MPO, MYC, NCOA1, NCOA2, NFE2L2, NFKBIA, NKX3-1, NOS2, NOS3, NQO1, NR1I2, NR1I3, NR3C1, NR3C2, NUF2, ODC1, OLR1, OPRM1, PARP1, PCNA, PCOLCE, PDE3A, PGR, PIK3CG, PLAT, PLAU, PON1, POR, PPARA, PPARD, PPARG, PPP3CA, PRKCA, PRKCB, PRSS1, PTEN, PTGER3, PTGES, PTGS1, PTGS2, RAF1, RASA1, RASSF1, RB1, RELA, RUNX2, RXRA, RXRB, SCN5A, SELE, SERPINE1, SIRT1, SLC2A4, SLC6A3, SLC6A4, SLPI, SOD1, SPP1, STAT1, SULT1E1, TGFB1, THBD, TNF, TOP1, TOP2A, TOPBP1, TP53, TYR, VCAM1, XDH
